Source: Rummagene, which extracts columns of genes from supplementary tables. Genes are given as human symbols even where the study used another organism, and not in the table's order.

Genes (31): BMP3 CD4 CXCR1 CCL24 IGSF9 CXCL8 REG1B MRC1 CD74 FOXP3 CSF3R AQP8 FN1 IL1B SAA1 PITX2 TRPV1 ICAM1 PIWIL2 PTPRT IL17A THBD CD14 HSPB1 SYNPO OSM TREM1 CXCL1 AQP7 JCHAIN TGFBI
Column: nihpp-2023.06.02.542863v1.pdf-6-Unnamed_7

Genes (18): CIMAP1B CXCR1 CXCR2 S100A8 FPR2 HIF1A CXCL1 FCGR3B GLT1D1 SAA1 LILRA5 XBP1 S100A9 TREM1 AQP9 PHTF1 DRAM1 FPR1
Column: nihpp-2023.06.02.542863v1.pdf-7-Unnamed_10

Genes (19): SAA1 CXCR2 CXCR1 FCGR3B S100A8 S100A9 GLT1D1 LILRA5 TREM1 PHTF1 CIMAP1B XBP1 AQP9 HIF1A DRAM1 CXCL1 FPR1 CLEC4A FPR2
Column: nihpp-2023.06.02.542863v1.pdf-8-Unnamed_4

Genes (42): CD24 IL7R CD3D AGR2 BTG1 CD52 GZMK TPSAB1 LGALS3 KLRD1 CD8A PHGR1 AREG CD151 KLRB1 IL1R1 VWF EPCAM CPA3 CD63 CCR7 LST1 FABP5 CD320 PLVAP IL17A CD4 GNLY ID2 CD36 IGFBP7 CCL4 PPDPF LTC4S CD69 PIGR KIT LGALS4 GZMA FABP1 KRT8 HPGDS
Column: nihpp-2023.06.02.542863v1.pdf-9-TRGC2

Genes (7): S100A4 SDCBP PLEK IVNS1ABP S100A8 CSF3R IFITM2
Column: nihpp-2023.06.02.542863v1.pdf-11-Unnamed_5

Genes (40): PROK2 TSPAN7 SPCS3 SERPING1 FCGR2A PLCE1 CTSH APOC1 NFKBIZ CD74 ADH1C TYMP C2 ICAM1 IRAK3 TAP1 TREM1 RBPMS FKBP11 LYN QKI S100A8 PHACTR1 PSMB9 VNN2 ATP11A CXCL8 IGSF6 AQP9 AQP8 S100A9 TGM2 SOD2 LCN2 C1S ABCB1 CSF3R MZB1 STEAP4 UCP2
Column: nihpp-2023.06.02.542863v1.pdf-15-Unnamed_1

Genes (22): PHACTR1 TREM1 SOD2 IGSF6 FCGR2A NFKBIZ FKBP11 S100A8 VNN2 LCN2 ICAM1 IRAK3 TAP1 TYMP LYN STEAP4 S100A9 MZB1 AQP9 CSF3R CXCL8 PROK2
Column: nihpp-2023.06.02.542863v1.pdf-16-TSPAN7

Genes (11): ACVR1C PSMB10 STAT3 IL2RB GTF3A ACTB GZMA NFKBIA NFKB1 JAK3 STAT1
Column: nihpp-2023.06.02.542863v1.pdf-20-PSMB8

Paper: PMC10274630
